Paper: PMC13792184
Source: Rummagene, which extracts columns of genes from supplementary tables. Genes are given as human symbols even where the study used another organism, and not in the table's order.

Column: mmc1.xlsx-Supplemental_Table_1-Receptor
Genes (225): AAK1, ABL1, ABL2, ACE, ACKR3, ADK, AGTR2, AKT1, AR, AURKA, AURKC, BHLHE22, BMP2K, BMX, BRD2, BRS3, BTK, CALCA, CCL28, CCR1, CCR2, CCR4, CCR5, CDK1, CDK16, CDK2, CDK4, CDK5, CHRNA4, CHRNA7, CLK1, CLK2, CLK3, CLK4, CNR1, CNR2, CRHR1, CRHR2, CSK, CSNK1E, CSNK1G1, CSNK1G2, CX3CR1, CXCR1, CXCR2, CXCR3, CXCR4, CXCR5, DAPK2, DAPK3, DHFR, DIO2, DUT, EDNRA, EDNRB, EGFR, EPHA2, EPHA3, EPHA4, EPHA5, EPHA6, EPHA7, EPHA8, EPHB1, EPHB4, ERBB2, ESR1, ESR2, FER, FGFR1, FGFR2, FGFR3, FGR, FLT3, FLT4, FOXM1, FPR1, FPR2, FRK, FYN, GABRA1, GABRA2, GABRA5, GAK, GNRH1, GNRHR, GRIA1, GRIA2, GRIA4, GRIN2B, GRPR, HCK, HSPG2, IL1B, IL2, IL6, INSR, JAK1, JAK2, JAK3, KDR, KIT, LCK, LGALS1, LGALS3, LIMK1, LPAR1, LPAR2, LPAR3, LTB4R, LTB4R2, LYN, MAB21L3, MAP2K7, MAP3K4, MAP3K5, MAP4K5, MAPK10, MAPK12, MAPK14, MAPK8, MAPK9, MARK2, MC3R, MCHR1, MCHR2, MKNK2, MPHOSPH9, MYLK2, NEK2, NEK9, NISCH, NMBR, NOS3, NPBWR2, NPFFR2, NPY4R, NR1I2, NR3C1, NR3C2, NTRK1, NTSR1, NTSR2, OPRK1, OPRL1, OPRM1, OXT, P2RX1, P2RX2, P2RX3, P2RX4, P2RX7, PAK1, PAK3, PAK4, PAK5, PAK6, PCLAF, PDE4A, PDE5A, PDGFRB, PGR, PHKG1, PHKG2, PIM1, PIM2, PKMYT1, PLEKHM1, PLK4, PRKAA1, PRKACA, PRKCD, PRKD1, PRKG1, PRLHR, PRRT2, PTGER1, PTGER3, PTGER4, PTGFR, PTK2, PTK6, QRFPR, RIPK2, RLN2, RPS6KA2, RPS6KA3, RPS6KA5, S1PR1, S1PR3, S1PR5, SGMS1, SLC18A1, SLC18A2, SLC1A1, SLC1A2, SLC1A3, SLC6A2, SLC6A3, SLC6A4, SLK, SLTM, SRC, SSTR4, SSTR5, STAT3, STK10, STK16, STK36, STK38L, STK4, TAAR1, TAC1, TEK, TMEM97, TNF, TNK2, TRPV1, TSPO, TTK, TUBB4B, VEGFA, VIPR1, YES1, ZEB1

Column: mmc1.xlsx-Supplemental_Table_2-Unnamed_2
Genes (119): AAK1, ABL1, ABL2, AGTR2, AURKA, AURKC, BHLHE22, BMP2K, BMX, BTK, CCL28, CDK1, CDK16, CDK2, CDK4, CDK5, CLK1, CLK2, CLK3, CLK4, CNR1, CNR2, CRHR1, CSK, CSNK1E, CSNK1G1, CSNK1G2, CXCR1, CXCR2, CXCR3, DAPK2, DAPK3, DIO2, EDNRA, EDNRB, EGFR, EPHA2, EPHA3, EPHA4, EPHA5, EPHA6, EPHA7, EPHA8, EPHB1, EPHB4, ERBB2, FER, FGFR1, FGFR2, FGFR3, FGR, FLT3, FLT4, FRK, FYN, GAK, HCK, INSR, JAK1, JAK2, KDR, KIT, LCK, LIMK1, LYN, MAB21L3, MAP3K4, MAP3K5, MAP4K5, MAPK10, MAPK12, MAPK14, MAPK8, MAPK9, MKNK2, MYLK2, NEK2, NEK9, NTRK1, OPRK1, OPRM1, PAK1, PAK3, PAK4, PAK5, PAK6, PCLAF, PHKG1, PHKG2, PIM1, PIM2, PKMYT1, PLK4, PRKAA1, PRKACA, PTK2, PTK6, RIPK2, RLN2, RPS6KA2, RPS6KA3, RPS6KA5, SLC6A3, SLC6A4, SLK, SRC, STK10, STK16, STK36, STK38L, STK4, TAC1, TEK, TNK2, TSPO, TTK, TUBB4B, YES1, ZEB1

Column: mmc1.xlsx-Supplemental_Table_4-Unnamed_2
Genes (86): AAK1, ABL1, ABL2, AURKA, AURKC, BHLHE22, BMP2K, CDK16, CDK5, CLK1, CLK4, CSK, CSNK1E, DAPK2, DAPK3, DIO2, EGFR, EPHA2, EPHA3, EPHA4, EPHA5, EPHA6, EPHA7, EPHA8, EPHB1, EPHB4, ERBB2, FER, FGFR1, FGFR2, FGFR3, FGR, FLT3, FLT4, FRK, FYN, GAK, HCK, INSR, JAK1, JAK2, KDR, KIT, LCK, LIMK1, LYN, MAB21L3, MAP3K4, MAP4K5, MAPK10, MAPK12, MAPK14, MAPK8, MAPK9, MKNK2, MYLK2, NEK2, NTRK1, OPRK1, PHKG1, PHKG2, PIM2, PLK4, PRKAA1, PRKACA, PTK2, PTK6, RIPK2, RLN2, RPS6KA2, RPS6KA3, RPS6KA5, SLC6A3, SLC6A4, SLK, SRC, STK10, STK16, STK36, STK38L, STK4, TEK, TNK2, TTK, TUBB4B, YES1
